Paper: PMC12232626
Source: Rummagene, which extracts columns of genes from supplementary tables. Genes are given as human symbols even where the study used another organism, and not in the table's order.

Column: nihms-2091050.nxml-Table_2-Gene_symbol
Genes (76): FGB, H6PD, PSMC5, CYBB, TPPP3, ARF3, RPS3A, MMP2, PAPPA2, PCNX1, TPT1, ANXA3, NME1, VASN, DSTN, CKAP4, SERPINC1, COL6A3, YWHAG, TALDO1, ITIH3, PKM, S100A4, SHBG, ZG16B, TAC3, TTR, ANXA1, FGA, PSG6, TCF7, RAN, SPRR3, CAPN1, GLRX, SERPINB5, SEZ6L, CBX3, AKR1B1, CAPG, S100P, PNPLA8, FCN3, ERN1, UGDH, TMA7, PSG9, PTGDS, SERPINB2, CMPK1, TIMP1, IDH1, AHNAK, PRB3, RPLP0, PSG1, HRNR, SPP1, PSG2, DBH, PFDN1, HBG1, HSPB6, KRT4, VCAN, SERPINA11, C1QTNF3, ITIH1, CAT, CSTB, MTPN, CORO1C, HBZ, S100A8, RNH1, RAB10

Column: nihms-2091050.nxml-Table_3-Gene_symbol
Genes (59): EFEMP1, PSG3, CAMP, PSMC3, FCN3, CCT2, RAN, TPT1, GLRX, RRBP1, PGM1, VWF, TCF7, SPRR1B, PM20D1, LDHB, S100A12, CDH13, PRDX2, RPS2, IDH1, S100A4, PAEP, ANXA3, TMSB4X, LTBP2, SFTPA1, NUCB1, AKR1B1, SERPINA11, CSTB, ZSWIM9, S100A11, CAT, TTR, PCSK9, S100A8, PSMB1, DSTN, TGFBR3, PSG2, UGP2, RPS6, SOD3, TMA7, PSG1, VCL, CKAP4, PFDN1, FETUB, UBA52, VCAN, SERPINA6, SPRR3, PNP, MTPN, SERPINB5, BPIFA1, CASP14

Column: nihms-2091050.nxml-Table_4-Gene_symbol
Genes (59): PTPRJ, SPRR1A, HRNR, RPS5, RPS24, F7, CDH6, GYPA, C1QTNF3, PAM, CCT2, ITGB3, CLIC3, SCGB1A1, RETN, RPS3A, PKDREJ, DHFR, PZP, NRCAM, OAF, KRT13, LPL, ADAMTS13, SEZ6L2, TGM1, HNRNPU, IQGAP1, CD36, PAPPA2, ARPC3, SP100, LNPEP, CAPZB, RBP4, MRC2, TFG, PGLYRP1, VASN, AHNAK, SENP7, SERPINC1, PDIA3, MMP2, CCAR2, ANXA1, GP1BB, F11, PRSS3, TALDO1, FGFBP2, F9, ANGPTL6, LACRT, SERPINA11, IL6ST, DSTN, DCD, ITIH1

Column: NIHMS2091050-supplement-Supplemental_material_file.docx-0-Gene_symbol
Genes (29): PGM1, TGFBR3, SPRR1A, HLA-F, CLIC3, PCSK9, TGM1, DSC2, BPIFA1, CASP14, SFTPA1, DDT, SLC2A1, EMCN, EBI3, LPA, PSG3, EFEMP1, SCGB1A1, MAP1B, PAEP, NRCAM, PZP, PGLYRP1, CDH13, RRBP1, CSTB, COL5A1, SAA2
